Paper: PMC4545390
Source: Rummagene, which extracts columns of genes from supplementary tables. Genes are given as human symbols even where the study used another organism, and not in the table's order.

Column: NIHMS700727-supplement-1.docx-0-Antibody
Caption: & Perm (Invitrogen) was used for all intracellular staining. Antibodies used are shown in **Supplementary Table 1**
Genes (9): CD14, CD27, CD5, CD8A, KLRC1, LAMP1, NCR3, PTPRC, TBX21
